Paper: PMC11472072
Gene lists read by software from the paper's tables and supplementary files (Rummagene). Names were converted to human gene symbols, whatever the organism studied; row order is not kept.

Column: mmc2.pdf-2-CYP1B1_PAX6_ELP4
Genes (21): PRDM5, LOXL1, CAV1, CRPPA, RIGI, CADM2, ATXN2, TSC22D2, FMNL2, SBF2, OPTN, SUPT3H, ANGPT1, ANKH, PRKAG2, TES, CTTNBP2, FBXO32, ME3, SRBD1, TRIM44

Column: mmc2.pdf-3-i_LMO7
Genes (24): SRBD1, RIGI, FUT8, SUPT3H, SBF2, ME3, CRPPA, CAV1, ATXN2, FMNL2, LOXL1, ABCA1, FBXO32, ANGPT1, PRKAG2, TES, ANTXR1, ETS1, CADM2, TRIM44, GAS7, TSC22D2, MYOF, ANKH

Column: mmc3.xlsx-S5-Table_S5_Genes_associated_with_glaucoma
Genes (12): LOXL1, TBK1, LTBP2, TEK, CYP1B1, FOXC1, OPTN, MYOC, ANGPT1, CPAMD8, PITX2, ANGPT2

Column: mmc3.xlsx-S5-Unnamed_1
Genes (6): CAV1, TMCO1, ATXN2, ARHGEF12, CAV2, TXNRD2

Column: mmc3.xlsx-S5-Unnamed_2
Genes (86): CADM2, PYCR1, MFRP, CDKN2B, AFAP1, SBF2, SEMA3F, CRYBB3, MYMK, POU6F2, WFS1, MAG, CRPPA, PDE7B, THSD7A, CNTNAP2, ANKLE2, TES, ADAMTS17, DGKG, HERC2, ME3, ELP4, SH2B3, SEMA3C, NTF4, CFTR, ETS1, FBXO32, FMNL2, PLCE1, ANTXR1, GMDS, BEST1, POMK, ASB10, EXOSC2, MECOM, SLC44A1, RIGI, ZNF469, FLNA, SUPT3H, MYOF, LMO7, ZMIZ1, TMEM181, CHEK2, ANKH, C14orf39, SGMS2, RBFOX1, PNPT1, TRIM44, PRDM5, LPP, FUT8, PTCD2, CDKN2A, SLC4A4, SIX6, PAX6, DAG1, PIK3C2A, RAPGEF5, PRKAG2, CDH11, BICC1, TBC1D20, SIX1, CRYAA, GAS7, ELOVL5, AGK, WDR36, GRHL2, TRIOBP, ABCA1, LMX1B, SRBD1, DNAJC24, CTTNBP2, OPA1, TSC22D2, EXOC2, PKHD1
